Paper: PMC9296070 (part 16 of 21)
Source: Rummagene, which extracts columns of genes from supplementary tables. Genes are given as human symbols even where the study used another organism, and not in the table's order.

Column: cd-21-0291_supplementary_table_1_suppst1.xlsx-BrMET058-4-HGNC_ID
Caption: Click here for additional data file
Genes (1057): EMILIN1, OPA3, OR9A4, PCSK1N, NHSL2, RPS9, RFX6, RGS3, PDE1C, SRPX2, CBX8, PTPN5, TESC, BNIP2, TP53, AEBP2, TMC6, OTUD7A, HAAO, KMT2D, LAMP2, TAAR1, CDC5L, DAAM2, UTP14C, PDZK1, INPP5A, TTC29, ADAR, NLE1, SDK2, BOD1L1, ZAN, STAB1, ASIC2, BMPR2, GAB3, ZNF740, ATG4A, OR6P1, GRWD1, MRGPRX1, ADCY1, ANKRD26, NOS3, ENOX2, MAGEB18, GASK1B, UGT2B4, SNRNP40, EFCAB14, TMEM132D, LILRA2, POLA1, IRX1, CCDC198, BMP5, SPRY1, ZNF470, CCL7, ZNF106, PRUNE2, ANKRD31, CFAP92, CPNE5, SMTNL2, PLXNA3, BCL11B, VWA5B2, CDS2, DIS3, ARMCX2, SYNPO, TIAM1, CDK5RAP1, KCNK9, SNTG1, WDR24, HOXB7, GP2, MAP3K19, PLP2, CHRND, KLK10, XPO4, RABGAP1L, FOXH1, AP1M2, CHP1, IL17REL, KLK14, TAFA5, LIMS1, KIAA1549L, ST6GALNAC3, UQCRFS1, MAML2, ACOX3, CREBRF, PABIR3, HLA-DOA, NRG1, CEACAM18, ABLIM3, KCNA10, LRRC32, ALK, CPXCR1, SOWAHD, TTC22, NUBP1, CEP85L, CLDN14, CDH3, CNTRL, GJA5, TFR2, GPT, RLN3, C3orf70, CSF1R, NUP58, TMPRSS5, ADGRV1, GFRA3, MTSS2, PCDHB1, TIGD4, CFH, STOML3, PCDHB12, FEZ2, COIL, CCN5, FRY, AKAP12, GNAO1, ZMIZ1, GLA, GUCY1A2, RBM24, LAMB2, SCN4A, OPTC, MTUS1, TMTC1, MEPCE, MYC, P2RY8, ERICH3, TSPYL2, DOCK6, OR2G3, ANKRD49, STKLD1, HSD3B2, ATM, GABRA3, NSL1, OR5P2, EXOC4, DTNB, CAMK2D, ZFR2, UTP20, TIAM2, CATSPER2, ASAP3, RIMS1, COLEC11, EIF4E1B, PRR12, SKOR2, GFOD1, UBR2, MXRA5, NUCB1, KIAA0753, TUSC3, CCNT2, DCUN1D4, ERN1, KCNJ4, TXNRD1, TSPAN12, ART1, GRM8, PCDHAC2, UTS2B, MTHFSD, RAB3C, SCN5A, WNK3, AGO1, OVCH1, KIF2B, VPS13D, LEFTY1, LAP3, KIF13A, BRWD3, ZFP57, MYL7, MTHFD1, PIGR, BRINP3, AMOTL2, CRAT, LRRC66, ZBTB18, TAS2R38, HTR1B, ACSS3, DYNC2I1, SEPTIN6, CTTNBP2, ENTPD7, UNC80, PRSS12, DLGAP5, XPNPEP2, TMEM178B, MTMR4, HUWE1, SPEG, ZNF800, MTMR8, SCRN2, PCDH11X, CHST2, ZPR1, TRHDE, EPHB4, IGSF9, RADIL, DENND3, SMC1B, KIAA1210, CXCL10, SPEF2, CELA3B, PTGER3, DMD, SCEL, PCDHB13, EIF4G1, HHLA2, ADGRG1, ZC3H12C, COL6A2, TCL1A, CAMTA2, KIAA2012, MYF5, SIGLEC10, DPPA4, FANCI, WRNIP1, NLRP12, TBC1D4, SHISA7, SZT2, ZMYM3, BICDL1, NCOR2, TRAK1, DCST2, MAST3, CFAP299, TRPM2, USH2A, ZNF26, SP110, BTBD2, CSAG3, HK3, KREMEN1, NT5C2, HOXB2, TMEM164, L3HYPDH, BDH2, ARSF, F13A1, NPY2R, BORA, MYH1, MUC4, DDR2, CRY2, AADACL2, C5orf47, ADGRL2, TRPC4, TMEM259, ATP2B3, RBBP8NL, ATG9B, MAP7D2, THADA, KDR, NME8, MCMDC2, TULP3, VPS8, STK36, CR2, SLITRK1, DCDC1, INSC, FKBP9, SV2A, PTPRN2, MMEL1, ZNF778, GAS2L3, OR10J5, PHKA2, MUC19, EXD2, LANCL3, GCN1, MOS, CA2, SYCP2L, MCF2L, SRCIN1, FBXO40, BBS5, ARHGEF9, CAP2, KIFAP3, ITGA10, FSIP2, MED12, RTN1, PHKA1, SYT5, APAF1, THOC2, STXBP5L, POLI, PAFAH1B3, CXCR5, CENPK, REG1A, OR2T34, DPYD, MTUS2, NPHP4, DHX9, DUSP9, MECP2, POLR1A, TSHZ3, SIGLEC7, HMGCS2, TRIM50, KCNQ4, ASMTL, ATP13A5, NCR2, ADGRB2, ASTN1, CEP250, DKK2, STAC, CYP4F3, PCDHA1, TAF1L, DCHS2, ZNF667, PCDH19, SERPINA1, ORC5, CHST3, KRT33A, MARCHF7, KRTAP10-2, AOC1, CD109, UTP23, GOLGA8M, MED14, PRUNE1, SGCA, ZHX2, ADGRL3, OR2J3, FAM168B, ATP1B4, LMO7, MBD4, VCAN, FZD8, TECTA, DHX37, KRTAP9-1, ZNF71, CPLANE2, PLA2G1B, CACNA1S, PABPN1, CD33, FOXL1, ABHD17C, TLR7, CUX2, RIPOR3, LRRFIP1, COL6A3, TSPAN32, CRISPLD1, SLC4A10, CD5L, SLITRK2, GLG1, FHL2, ZNF862, TBX21, POSTN, ADRA1A, KIF13B, KIAA0319, GBP6, GPR143, KCNH6, ZNF331, HSP90B1, MAMLD1, KCNH5, HCN1, SLC6A15, NEXMIF, ANK1, KRT37, FANK1, NAA15, CEP120, SETBP1, CNTNAP2, KIF1A, MRPS24, RAB28, SMARCA2, OR10Z1, TBX15, AFF2, MTOR, LGMN, TJP3, DSTYK, TFE3, REG3A, RUBCN, SLC15A3, IL27, CSMD1, KLHL13, SYT14, OR51L1, COL9A2, USP25, OR10H4, WNT5B, LIMK2, PDE5A, OR2B11, FAM131B, ZC3H4, SEMA5A, H2BC5, CDH20, ZNF536, TMBIM6, CACNA1F, LHX5, SMARCA4, TP73, MCM3AP, LAMA5, NAV3, CYP11B2, NLGN4X, CYP3A5, CD177, OR8K3, DET1, RP1L1, FAM13B, ZNF136, OAS1, SLU7, IL36G, ANKLE2, ATRNL1, NR1H2, CBLL2, TNPO2, ABCA10, LHFPL5, TRPM7, EFHD1, PLAUR, NR4A3, DOCK2, HS3ST2, RHPN1, DPY19L3, KRTAP26-1, NBR1, NFASC, CLTCL1, CLIP2, SCN2A, CD207, CPS1, BOLL, GPR174, MROH5, PTPRN, PFKFB1, IMPG1, PEX11B, PDZRN4, NEDD8, FHOD3, TEX261, NR2E1, NRDC, AMER1, LRP2, GRK1, COL22A1, CFAP298, EYA4, ATP2B1, CPE, STEEP1, HAS3, OR6B3, CACNA2D1, JCAD, CCDC166, ZNF585A, FBL, ZNF841, SIGLEC8, RPH3A, CIROZ, DDX60L, PIK3C2G, NAF1, VAV1, COL6A6, ADGRB1, MAGEB6, UNC5D, GARIN6, CDH26, RHOBTB3, MIGA2, OGDHL, TBC1D25, MVB12A, GAD2, HERC6, RRP1B, RAG1, CCL13, SNTG2, RADX, STON2, ZNF160, CELF6, EIF4G3, OLFM2, POU3F1, P3H2, EP400, OR8U1, RASL11B, HTR1E, FLG, FAM234B, MYH13, USP51, PARP10, HSP90AA1, KHDRBS1, NKRF, GREB1, B3GALT5, CDH18, JPH3, ADGRG7, LACTBL1, ZIC4, WDR36, TRPS1, GRIN2A, IBA57, EDEM3, MFSD12, INPP4B, AJAP1, PCDHA10, IFT140, ACTRT1, ESR1, FREM3, PRLHR, MAPKAPK3, CRLF1, SLC38A12, MTMR12, DELE1, CLDN19, NLRP4, PCDH9, SERPINC1, ZNF560, PTPN3, KCNAB2, AP2B1, TSLP, SHANK1, PTPN18, KCNT2, CS, BNIPL, SPAG11B, CD9, TTN, SLC15A1, TENM3, HMG20A, PMFBP1, ANTXRL, FBXL13, ZER1, RXFP2, KLHL34, RSPH3, NOS2, SPIN1, ZNF677, PTPRB, CAPRIN2, PRKAG2, CNBD1, AGA, TGIF2LX, ETV3L, PPP2R5A, CCDC62, PCLO, RNASE11, CCDC184, ZMYM1, ARID4A, THBS2, ATRX, HMCN2, FHL5, PDE4D, IGF2R, NMNAT1, MMP21, NINL, MAP1B, DLG3, PCDHA9, GRIK3, TRO, PRR36, GPR153, SOX3, UBE3C, SLC26A7, SULT4A1, CHI3L1, RPGRIP1L, BLTP1, COLEC12, PLCD3, RB1, ZNF615, MASP1, TEX2, TDRD9, WSCD2, RYR2, NPFF, TRIL, SLC26A8, SOAT2, MACC1, LAMC1, G6PC1, ZNF8, CORIN, ZNF430, AXIN1, TXLNG, SAMD9, MBTPS2, MAP3K7, E2F4, ST3GAL1, GRIK1, IARS1, PXDNL, GALNT13, CDH17, OBSCN, TDRD5, ATP13A2, ALDH4A1, LAIR1, SERPINA5, ITGA11, GPC3, DNAH9, PARP2, RAPGEF2, RELN, SYNE2, POLQ, PIP5K1C, TM6SF2, CNTNAP5, CSH2, IGFBP4, METRN, FBXL7, TBX2, TAS2R39, BBX, TOPAZ1, ST18, RNF187, FOXC2, NEB, SACK1B, MPP2, FBXL20, NTRK2, RYR1, VSIG8, SLC16A14, TPM1, ZNF736, DNAH5, LRFN2, INTS1, FAM47A, SAMM50, GRIA1, SMO, SPATC1, HOXA3, EPHA6, ZP2, LY75, DACH2, AHI1, EYS, ARHGAP35, GDA, UXS1, KRAS, LRBA, PLA2G4A, FASTKD3, LRRCC1, LRTM3, ROBO1, TMEM132C, COL21A1, ADGRG6, FOSL2, ADGRA1, MYL10, RGSL1, TRMT1L, ZNF804B, LMTK2, ZNF157, SH3TC2, TSC2, NLGN3, ARSH, PZP, ZCCHC14, SEPTIN8, SLC39A11, MAGEE1, CASP2, CDH4, GAREM2, CD47, SPTA1, RPS24, CHM, NACC2, AICDA, CACNA1B, ZNF528, ARHGDIG, TRIM56, MARCHF1, UCHL3, REM1, TMEM74, RNF212, MPPED2, HOXB13, ATP8B3, CLSPN, BEND5, APEX2, MBNL2, POLR3B, XIRP2, PRMT3, GDF10, PPFIA4, ATXN2, CD163, WDR75, MAP3K10, UBR5, RNF213, KIF15, LILRA5, PRAMEF15, NOA1, CDK11A, OR4B1, NECTIN1, TRPM5, LAMB4, OR11H12, CNGA3, NLGN1, DPEP1, OR1D2, CTAGE1, DMXL1, PLG, L1CAM, CFP, DOCK7, SEZ6, RBM46, SEL1L2, SBF1, FBXO45, OR52I2, NR0B1, PEX5L, MMP26, CUX1, CCDC110, MAGEC3, PKD2, ZNF716, FNDC7, CNOT6, UNC79, STXBP6, RP1, IMMP2L, TSNARE1, TSKU, CHD7, TTBK1, DNAH7, WDFY1, ALX3, MUC7, CD300LG, TTI2, DIP2A, PTPRZ1, LONRF3, H2BC3, DLX6, CCDC86, MUC16, HDAC6, CFAP44, FMNL1, CRB1, PTPRC, HGF, ARHGEF6, RSF1, GRID2, OR2W3, PPP1R13L, TRPM4, NANOG, SMARCA5, R3HDM1, DST, CBLN1, SF3A2, ADAMTSL4, CERCAM, RGS7, SAMD9L, MMP23B, USF3, MYO1F, TMEM11, NETO1, USP36, GPR148, MTERF1, PAX2, KANK3, NRXN3, TMEM184B, MYO7B, GRM3, ITGA2, KCNJ14, MLNR, EIF3A, KIF4A, ZNF135, EED, CASP14, GPRIN3, PAX4, PHF8, FBN3, CHD4, ASXL3, DPAGT1, COL12A1, NRXN1, MORC1, ZNF479, DRICH1, TIMM8A, HEPH, KRTAP19-6, DPRX, GRIK2, ZC3HAV1L, MYO18B, WDR47, ATP10D, KRT25, GTF2H4, MPPED1, HIGD2A, MAGEC1, SYT10, TRPV5, FAT4, PCDH8, FAM78B, DGKK, SERPINA12, IL36RN, CSPG4, CPA5, SEC62, SYT4, TBCC, PAPPA2, NXNL1, COL4A6, SYT11, SAXO6, ZNF300, ADAMTS10, CRMP1, KCNH7, UPP1, KCNG1, ZC3H12B, GCGR, HBE1, DDX39A, SH3PXD2B, AURKC, NR4A2, PIGM, ZFC3H1, ZBTB11, IZUMO1, GLI1, GATA1, CD1B, EXOC3L4, GAGE2E, PCDH7, DYNC1I2, FNDC1, SPEN, CACNA1E, GATA3, RAPGEF1, PKP3, NLRP7, PTGR2, PRTG, GRIN2C, KCNJ10, SEC14L5, SCN11A, IGF2BP1, ADAM33, C12orf60, MID2, GOLGA6L22, ADAMTS16, SYN2, FMNL3, EPHA7, NTRK3, TCIRG1, CNGA2, PDLIM3, TRMT61B, CXADR, OR8I2, EVC2, ITGA8, LUC7L, OR2T1, MTHFD1L, RBM47, C8orf48, BET1L, ZNF10, XKRX, PHPT1, VPS53, OR6K3, DISP3, PCDHGA2, HTR2C, GALNTL6, NMBR, BCL11A, DPY19L1, PEX5, IGF2, LYST, CHD8, DYNC1I1

Column: cd-21-0291_supplementary_table_1_suppst1.xlsx-GBM018_Re-1-SYMBOL; cd-21-0291_supplementary_table_1_suppst1.xlsx-GBM018_Re-1-HGNC_ID
Caption: Click here for additional data file
Genes (85): IL11, LRP2, SPRTN, MESP2, ADAT3, C1QTNF12, ASPM, VPS50, ROR2, GSE1, PI4KA, COL1A2, CDK1, PTGER3, BTBD8, ABCA10, SLC22A24, EPHB6, NOS1, DKK2, ARHGEF16, PSMC1, PIK3CD, EGFR, NCR1, POTEH, KCNJ12, GDF10, FAM149A, SOX1, CHRM3, TMEM235, TCL1B, COQ9, MID2, AVIL, EYS, MLIP, FCN1, ZSCAN5A, LRRC8E, OR7D2, G0S2, JAKMIP3, F5, CYP4F12, ROBO1, LMX1A, LINGO2, KCNQ2, SHE, HCN1, MYO6, MAP3K15, LRTM3, ENPP4, EYA2, ENO4, ANO9, SLC45A2, CACNA2D4, DLGAP4, COL4A5, ZSCAN18, HDAC6, GRIN1, OR1I1, MGAT5B, SLC27A5, PDE4D, ASNS, NEUROD6, AGAP2, ZNF608, ATAD5, CCER1, ENTPD7, NDUFS7, PPP1CC, GATAD2A, CCL28, ADM5, GFUS, KLF14, USP26

Column: cd-21-0291_supplementary_table_1_suppst1.xlsx-GBM018_Re-2-SYMBOL; cd-21-0291_supplementary_table_1_suppst1.xlsx-GBM018_Re-2-HGNC_ID
Caption: Click here for additional data file
Genes (10): ZSCAN5A, EGFR, LEPR, FOXC2, NOS1, ING3, ADM5, FAM149A, PARD3, NCR1

Column: cd-21-0291_supplementary_table_1_suppst1.xlsx-GBM018_Re-3-SYMBOL; cd-21-0291_supplementary_table_1_suppst1.xlsx-GBM018_Re-3-HGNC_ID
Caption: Click here for additional data file
Genes (93): F5, ENO4, FAM149A, KCNJ12, LRRC8E, AVIL, NDUFS7, TCL1B, OR1I1, GFUS, OR7D2, ADM5, PSMC1, FCN1, HDAC6, CHRM3, AGAP2, DLGAP4, ARHGEF16, LEPR, VPS50, EGFR, CDK1, CACNA2D4, ROR2, MESP2, GDF10, ZSCAN5A, ADAT3, MYH14, CCER1, ASPM, GRIN1, COQ9, DKK2, ZSCAN18, NCR1, SLC22A24, KLF14, JAKMIP3, SH3PXD2B, C1QTNF12, ATAD5, LRTM3, COL4A5, LMX1A, PTGER3, ANO9, USP26, PI4KA, MGAT5B, IL11, BAALC, COL1A2, LINGO2, MAP3K15, SPRTN, TMEM235, ROBO1, EYA2, NEUROD6, MYO6, FLRT2, PDE4D, MLIP, ENTPD7, POTEH, ENPP4, ZNF608, PARD3, KCNQ2, SLC27A5, CCL28, CYP4F12, GATAD2A, LRP2, G0S2, HCN1, BTBD8, NOS1, ING3, PIK3CD, MID2, EPHB6, CRTC1, SHE, EYS, ABCA10, SLC45A2, ASNS, GSE1, RTKN2, PPP1CC

Column: cd-21-0291_supplementary_table_1_suppst1.xlsx-GBM030-1-SYMBOL; cd-21-0291_supplementary_table_1_suppst1.xlsx-GBM030-1-HGNC_ID
Caption: Click here for additional data file
Genes (59): FAM47C, CCDC88C, PKP2, CELSR1, SPPL2A, ADAMTS9, ANKDD1A, AMER1, ITGA10, PDLIM1, TERT, CELF2, ZP3, NOTCH2, CLRN2, OR2T1, ART1, OR2B11, KCNH2, IQCF3, DSC2, TSC1, NDUFA5, ARHGAP28, LMTK2, CLASP2, NEU1, SIGLEC6, PRLHR, TKTL2, DNMBP, CUX1, PAFAH1B2, PCNX2, PTPN9, FBXL18, LAMTOR1, IFT140, PCDHA1, LGR5, AIG1, CEP250, PLEKHG5, ELL, ZXDC, EPHA10, THADA, ANKRD55, GLIPR1L2, DLST, CNTNAP2, ZNF728, LMTK3, PGK2, HOXA9, GRM6, TP53, CD93, DOCK7

Column: cd-21-0291_supplementary_table_1_suppst1.xlsx-GBM030-2-SYMBOL; cd-21-0291_supplementary_table_1_suppst1.xlsx-GBM030-2-HGNC_ID
Caption: Click here for additional data file
Genes (69): ADAMTS9, PLEKHG5, PLCB2, RNF216, KCNN4, DMXL1, OR2T1, ATXN7, DOCK7, IL31RA, TSC1, IFT140, DNMBP, IQCF3, CLRN2, LGR5, VPS13B, IDH1, SPPL2A, NMBR, PDLIM1, CDC27, RIPK4, PDILT, COMMD10, PAFAH1B2, CLASP2, ART1, PKHD1L1, FBXL18, CBFA2T3, SIGLEC6, LAMTOR1, DSC2, LIMK1, CUX1, FMR1, PRLHR, KCNH2, AIG1, ARHGAP28, TKTL2, TNNT1, ANKDD1A, ZNF428, DLST, EPHA10, PHF3, PGK2, TERT, ZXDC, CHRD, REXO1, THADA, GRM6, NDUFA5, CCDC88C, NOTCH2, TP53, GLIPR1L2, ZNF213, ZP3, PCDHA1, LMTK2, HOXA9, SCN10A, CELSR1, ITGA10, PKP2

Column: cd-21-0291_supplementary_table_1_suppst1.xlsx-GBM031_Re-1-SYMBOL; cd-21-0291_supplementary_table_1_suppst1.xlsx-GBM031_Re-1-HGNC_ID
Caption: Click here for additional data file
Genes (103): KIR3DL3, DNAH17, ENTPD5, TSC22D1, FSHR, C17orf58, TSC1, CASR, OR8D4, IRX1, MUC16, C20orf202, OR51L1, PRKG2, ANKS6, KCNB2, ZAN, PSG11, OSMR, DEDD2, HSPA6, UMOD, CFAP69, NRDC, DPP3, SIN3B, ADAT3, TSGA10IP, NEU2, FRAS1, OLFM2, CARD14, EGFR, CALN1, USF2, DAB2IP, KRTAP1-1, TRIM58, KCNC2, HYDIN, FBRSL1, UGT1A10, PIF1, FDXR, AARS2, NUCB2, GRXCR1, GJC2, AMPD3, CYP3A7-CYP3A51P, UNC13D, ZNF257, GNA14, COL6A2, ZNF227, GPR155, COL6A6, RFPL4A, ANKDD1A, RTL1, SNRPN, SPPL2C, SCN9A, NTF3, MICAL3, RAB11FIP1, HSPG2, SPSB1, PPP3CC, DPYSL2, PAPLN, KIF13A, DUOXA2, MAGEL2, ZNF737, MMP13, LAMB1, HMCN1, TPBG, ALDH1L2, SH2D5, KLRF2, ADARB1, HBE1, GTF3C3, UFL1, HNF1A, RASIP1, FRMPD2, SORCS1, OR4N2, TOP3B, CD5L, MADD, SYT4, NLRP9, ZMYM2, ASTL, STYXL1, DUSP22, FUT5, FXN, PSG5

Column: cd-21-0291_supplementary_table_1_suppst1.xlsx-GBM031_Re-2-SYMBOL; cd-21-0291_supplementary_table_1_suppst1.xlsx-GBM031_Re-2-HGNC_ID
Caption: Click here for additional data file
Genes (101): TOP3B, FXN, KCNC2, SCN9A, UMOD, SH2D5, NUCB2, OR51L1, SYT4, JAKMIP1, GNA14, TRIM58, CASR, DNAH17, NTF3, DPYSL2, PRKG2, RAB11FIP1, GJC2, DAB2IP, SPSB1, KIF13A, HBE1, FRAS1, SIN3B, HYDIN, FRMPD2, CARD14, RASIP1, GRXCR1, STYXL1, PSG11, RFPL4A, ALDH1L2, FDXR, UGT1A10, DEDD2, PIF1, FUT5, GPR155, ENTPD5, COL6A6, NLRP9, HMCN1, C20orf202, C17orf58, KLRF2, CD5L, SORCS1, ZNF257, ADAT3, AARS2, UNC13D, PAPLN, NRDC, SNRPN, AMPD3, OR8D4, SPPL2C, ZNF737, HNF1A, ANKS6, NEU2, MADD, RTL1, ADARB1, TSC22D1, MICAL3, ASTL, DUOXA2, KCNB2, ANKRD28, DUSP22, ZNF227, KIR3DL3, UFL1, OR4N2, HSPA6, ANKDD1A, COL6A2, MAGEL2, PSG5, ZAN, CFAP69, PPP3CC, MUC16, FBRSL1, IRX1, CALN1, EGFR, ZMYM2, KRTAP1-1, TSGA10IP, MMP13, OSMR, OLFM2, CYP3A7-CYP3A51P, DPP3, HSPG2, TPBG, FSHR

Column: cd-21-0291_supplementary_table_1_suppst1.xlsx-GBM031_Re-3-SYMBOL; cd-21-0291_supplementary_table_1_suppst1.xlsx-GBM031_Re-3-HGNC_ID
Caption: Click here for additional data file
Genes (103): CFAP69, TSC22D1, CD5L, ALDH1L2, DUSP22, FSHR, SNRPN, SYT4, KIR3DL3, GTF3C3, GPR155, SORCS1, ASTL, KLRF2, RASIP1, NLRP9, ZAN, RFPL4A, MAGEL2, ZNF227, CARD14, COL6A2, RAB11FIP1, DAB2IP, HBE1, SIN3B, ANKRD28, NUCB2, TPBG, AARS2, DEDD2, COL6A6, MMP13, MUC16, FUT5, HSPG2, EGFR, MADD, C17orf58, ANKDD1A, PRKG2, PIF1, GNA14, ZNF257, HNF1A, HYDIN, TSGA10IP, SPPL2C, C20orf202, RTL1, OLFM2, ZMYM2, CYP3A7-CYP3A51P, ZNF737, DPYSL2, UMOD, PAPLN, CASR, FXN, PSG11, HMCN1, TOP3B, RELL2, PSG5, UGT1A10, FDXR, NTF3, ADAT3, HSPA6, SPSB1, CALN1, NEU2, OR4N2, PPP3CC, TRIM58, STYXL1, ANKS6, DUOXA2, JAKMIP1, SCN9A, OSMR, NRDC, AMPD3, GJC2, SH2D5, UNC13D, KIF13A, KCNB2, ADARB1, UFL1, FRMPD2, MICAL3, FBRSL1, DNAH17, GRXCR1, DPP3, OR8D4, OR51L1, FRAS1, IRX1, ENTPD5, KRTAP1-1, KCNC2

Column: cd-21-0291_supplementary_table_1_suppst1.xlsx-GBM031_Re-4-SYMBOL; cd-21-0291_supplementary_table_1_suppst1.xlsx-GBM031_Re-4-HGNC_ID
Caption: Click here for additional data file
Genes (109): GTF3C3, PTPRF, KLRF2, ZMYM2, PPP3CC, MAGEL2, NRDC, FBRSL1, PRKG2, DAB2IP, MADD, OR51L1, UFL1, RFPL4A, HNF1A, ADARB1, UNC13D, OLFM2, C20orf202, COL6A2, ZNF737, IRX1, SPSB1, NEU2, TSGA10IP, AARS2, FUT5, TPBG, NUCB2, ENTPD5, FXN, SCN9A, PAPLN, AMPD3, SH2D5, DUSP22, FYCO1, CD5L, CASR, HSPA6, GNA14, OR4N2, MMP13, ZAN, JAKMIP1, OR8D4, CYP3A7-CYP3A51P, RASIP1, ZNF227, KRTAP1-1, KCNB2, STYXL1, EGFR, DUOXA2, TSC22D1, HMCN1, TRIM58, DNAH17, QSER1, SIN3B, ANKS6, OSMR, ASTL, C17orf58, ADAT3, KIF13A, GJC2, MUC16, KCNC2, GPR155, PIF1, SNRPN, FSHR, RTL1, SORCS1, TOP3B, MICAL3, SPPL2C, GTF3C4, NTF3, HBE1, FRMPD2, PSG11, HYDIN, DEDD2, LOXL1, CCDC14, RAB11FIP1, FRAS1, GRXCR1, ANKDD1A, ALDH1L2, PSG5, AP3D1, FDXR, UMOD, DPYSL2, DPP3, KIR3DL3, ZNF257, CFAP69, CALN1, COL6A6, NLRP9, SYT4, HSPG2, POTEG, CARD14, UGT1A10

Column: cd-21-0291_supplementary_table_1_suppst1.xlsx-GBM032-1-SYMBOL; cd-21-0291_supplementary_table_1_suppst1.xlsx-GBM032-1-HGNC_ID
Caption: Click here for additional data file
Genes (60): FCGBP, MYNN, POM121C, KLK12, WASHC2C, PCDHA2, CCDC90B, ACIN1, PLEKHG3, WDR64, FAM170A, PDXK, OR6B2, OSGIN1, DCAF12L2, DRC1, RAE1, OR2A7, MFHAS1, BNIP5, LIN37, TRPV5, CLEC14A, MYLK, EGFR, ODAD3, WAPL, CYLC2, KRT13, MYH14, PCF11, ZNF761, MBD3, ZNF831, FARSB, PKHD1, OR1G1, TPTE, HAAO, LAYN, HNF1B, CAVIN1, MARCHF3, UGT2A3, SH3RF2, CDH9, DLG5, ASH1L, DOCK5, WNK1, MBD4, SYT16, SLC8A2, RGS3, SV2B, SH3PXD2A, SACK1B, KLHL13, TTN, PLPPR4

Column: cd-21-0291_supplementary_table_1_suppst1.xlsx-GBM032-2-SYMBOL; cd-21-0291_supplementary_table_1_suppst1.xlsx-GBM032-2-HGNC_ID
Caption: Click here for additional data file
Genes (62): DOCK5, OR2A7, OR1G1, CAVIN1, DRC1, ZNF831, KLK12, PCF11, PLEKHG3, CCDC90B, MTMR4, POLR1E, CDH9, KLHL13, FCGBP, SYT16, SACK1B, DLG5, ZNF761, SH3RF2, LAYN, MYH14, ODAD3, PLPPR4, MYLK, MFHAS1, RGS3, EGFR, CYLC2, ARHGEF26, WDR64, ASH1L, FAM170A, HAAO, DCAF12L2, LIN37, ACIN1, OSGIN1, PDXK, UGT2A3, MBD4, PKHD1, BNIP5, TRPV5, SH3PXD2A, CLEC14A, MYNN, SLC8A2, WNK1, MARCHF3, MBD3, PCDHA2, POM121C, SV2B, CD226, RAE1, TTN, WAPL, OR6B2, WASHC2C, KRT13, TPTE

Column: cd-21-0291_supplementary_table_1_suppst1.xlsx-GBM032-3-SYMBOL; cd-21-0291_supplementary_table_1_suppst1.xlsx-GBM032-3-HGNC_ID
Caption: Click here for additional data file
Genes (60): WNK1, LIN37, UGT2A3, BNIP5, MBD3, PLEKHG3, ASH1L, WAPL, MYH14, SLC8A2, TRPV5, CAVIN1, DLG5, LAYN, MFHAS1, ZNF831, MYNN, SH3PXD2A, ZNF761, MBD4, KRT13, OR6B2, KLHL13, WASHC2C, OR2A7, SV2B, RGS3, DCAF12L2, OR1G1, MYLK, ODAD3, CDH9, SH3RF2, HAAO, EGFR, OSGIN1, DOCK5, DRC1, FAM170A, SYT16, TTN, ACIN1, PCDHA2, PKHD1, WDR64, TPTE, RAE1, POLR1E, SACK1B, PLPPR4, PCF11, MARCHF3, PDXK, KLK12, POM121C, CLEC14A, FCGBP, CYLC2, ARHGEF26, CCDC90B

Column: cd-21-0291_supplementary_table_1_suppst1.xlsx-GBM032-4-SYMBOL; cd-21-0291_supplementary_table_1_suppst1.xlsx-GBM032-4-HGNC_ID
Caption: Click here for additional data file
Genes (53): SH3PXD2A, KRT13, ZNF831, HAAO, TTN, MYH14, PCDHA2, EGFR, POM121C, ZNF761, PCF11, OSGIN1, LIN37, KLHL13, FCGBP, CCDC90B, CAVIN1, DLG5, WASHC2C, SACK1B, TRPV5, UGT2A3, ASH1L, SV2B, OR6B2, LAYN, CYLC2, MYLK, WDR64, PDXK, MBD4, FAM170A, GLRA2, PLEKHG3, ACIN1, MYNN, PKHD1, BNIP5, RAE1, WAPL, SYT16, CLEC14A, DOCK5, CDH9, CD226, MBD3, OR1G1, PLPPR4, KLK12, RGS3, DRC1, MFHAS1, DCAF12L2

Column: cd-21-0291_supplementary_table_1_suppst1.xlsx-GBM047_Re-1-SYMBOL; cd-21-0291_supplementary_table_1_suppst1.xlsx-GBM047_Re-1-HGNC_ID
Caption: Click here for additional data file
Genes (99): SLC25A23, SYNPO2, ABLIM2, CFAP97, KLHL10, THBD, ZNFX1, NUCB1, LCT, MDGA1, POLQ, LARP4B, RLF, ABCC3, RPSA, PIEZO1, ADAM2, DNAH5, OR2M4, MPST, ARID2, PUS3, SPATA31A1, TMEM132D, GRM4, SLC5A11, COG6, SLC22A24, DSG1, ZBTB46, ACTL7B, TG, TRIM2, MTMR4, PDXK, COL19A1, SCAF1, MYBPC3, PGRMC2, CARMIL3, ZIC2, RASA3, HAVCR1, RUNDC3A, SLC27A1, ATRN, MAF, TYW1, RIN2, BAZ2B, MED16, TRANK1, CHST15, PDE7B, SLC5A3, ANPEP, TP53, PIK3CA, NETO1, RABEPK, UTP23, ADGRE1, ATXN3, PDLIM7, AMBRA1, ATAT1, PIK3R4, LEPR, MUC4, ZNF714, DUSP8, PIK3R1, CPZ, TMCC2, HTR3A, INSL6, ENAH, SGO1, OR5D14, ATF7, FH, F2RL3, TPTE, OR2T34, SPATA6, FOXI3, PSMA6, TMPRSS13, PKD1, IQCJ-SCHIP1, SLC6A2, OPA3, CPB1, BLOC1S1, BNC1, GRIK1, CSMD2, PCDHA1, TRIM49B

Column: cd-21-0291_supplementary_table_1_suppst1.xlsx-GBM047_Re-2-SYMBOL; cd-21-0291_supplementary_table_1_suppst1.xlsx-GBM047_Re-2-HGNC_ID
Caption: Click here for additional data file
Genes (141): ASB10, PLEKHH2, ADAM2, OR4D6, MUC4, SPATA6, SART3, ATAT1, TLE1, DACT3, ARHGAP36, NUDCD1, RABEPK, SYCP2, PRR14L, ACAD8, MCTP2, SPATA18, ANK3, ZNF212, ARHGEF17, C14orf119, XKR9, ANKRD17, ZNF75A, UTP23, TNRC18, MAGEB16, TMPRSS13, OR4C16, AMBRA1, C2CD5, PRPF6, COL6A5, OR10G3, ADGRE1, PDXK, OR5D14, TMEM14C, MDGA1, ENG, FRAS1, SIGLEC7, SLAMF1, ABLIM2, PSD3, DUSP8, ANPEP, LEPR, POLQ, ACTN1, HCN4, MYBPC3, ZBTB2, F2RL3, ZNF440, CHST15, OR2T34, SCAF1, USP38, NFE2L3, CNGA2, SNRPF, OPA3, UBA2, ATXN3, RTL4, ECHDC3, HTR3A, NTN4, OR8I2, GRM4, RDH14, EWSR1, AASS, RASA3, BEGAIN, CD44, TASOR, DMBT1, SEC63, TMEM97, WDR62, DPYS, SLC5A3, FH, RYR1, PLEC, TLDC2, PIK3CA, PPP1R14A, MAF, TMEM132D, SLC22A2, TLR3, MAP3K19, ZNF37A, SLC67A1, SENP6, CFAP97, GRIK1, CERS6, PRICKLE1, TTLL5, UBE2C, PEAK1, TPTE, PFKFB1, RALGAPA1, HAVCR1, RIN2, DMTF1, PUM1, CEP89, RHBDF1, FOXI3, CDH15, CNNM3, CDC42BPB, ENAH, URGCP-MRPS24, EPS8L2, SCTR, SMCHD1, LOXHD1, OCLN, B4GAT1, TM2D3, SLC22A24, SLURP1, ATG9B, RPSA, PKD1, GABBR1, ITGA2, RLF, NUTF2, CPZ, LEMD1, OR2M4, TP53

Column: cd-21-0291_supplementary_table_1_suppst1.xlsx-GBM047_Re-3-SYMBOL; cd-21-0291_supplementary_table_1_suppst1.xlsx-GBM047_Re-3-HGNC_ID
Caption: Click here for additional data file
Genes (96): PIK3CA, MED16, PKD1, SPATA6, HAVCR1, MDGA1, PIK3R4, CPZ, ADGRE1, DNAH5, RLF, MTMR4, DSG1, TPTE, PIEZO1, OR5D14, UTP23, OR2T34, GRIK1, RPSA, THBD, FOXI3, SLC22A24, OPA3, SLC6A2, ZNFX1, ATF7, ATXN3, KMO, IDH3G, CFAP97, SPATA31A1, MYBPC3, PGRMC2, OR2M4, TRANK1, LOXHD1, PDXK, RASA3, CHST15, MAF, CD44, POLQ, NUTF2, SLC5A3, TMPRSS13, ACTL7B, CARMIL3, FH, SLC5A11, ZNF714, HTR3A, COG6, CPB1, SCAF1, ESCO2, CSMD2, ATRN, RIN2, TMCC2, DUSP8, PIK3R1, PSMA6, BNC1, TG, RABEPK, GRM4, ANPEP, KLHL10, INSL6, TMEM132D, LCT, ZBTB46, PEG3, SLC25A23, LEPR, PUS3, F2RL3, BAZ2B, ADAM2, TYW1, SGO1, TP53, ENAH, ABCC3, SLC27A1, SYNPO2, AMBRA1, PDE7B, TRIM2, RUNDC3A, MUC4, COL19A1, ABLIM2, ATAT1, PDLIM7

Column: cd-21-0291_supplementary_table_1_suppst1.xlsx-GBM051-1-SYMBOL
Caption: Click here for additional data file
Genes (31): SPINK4, CFAP54, IGF2, TMPRSS4, PTEN, GIMAP4, CES3, DYSF, RASA1, ZNF451, LEPR, RELN, PRB3, PALM2AKAP2, TSR3, CNGB3, SERPINB10, COPB2, SACK1H, CRYBG2, PDLIM5, EPHB6, ALG12, RXYLT1, PPP1R16B, EIF2B3, WDR33, SLC43A1, TMEM132D, ENTREP2, TSC22D1

Column: cd-21-0291_supplementary_table_1_suppst1.xlsx-GBM051-1-HGNC_ID
Caption: Click here for additional data file
Genes (30): DYSF, PRB3, CRYBG2, TMEM132D, EIF2B3, CES3, PTEN, SERPINB10, CNGB3, SPINK4, CFAP54, ZNF451, TSR3, PPP1R16B, ALG12, WDR33, TMPRSS4, SLC43A1, EPHB6, RELN, PDLIM5, SACK1H, IGF2, TSC22D1, RXYLT1, ENTREP2, GIMAP4, LEPR, RASA1, COPB2

Column: cd-21-0291_supplementary_table_1_suppst1.xlsx-GBM051-2-SYMBOL; cd-21-0291_supplementary_table_1_suppst1.xlsx-GBM051-2-HGNC_ID
Caption: Click here for additional data file
Genes (5): IGF2, RXYLT1, LEPR, MUC2, PDLIM5

Column: cd-21-0291_supplementary_table_1_suppst1.xlsx-GBM051-3-SYMBOL; cd-21-0291_supplementary_table_1_suppst1.xlsx-GBM051-3-HGNC_ID
Caption: Click here for additional data file
Genes (6): TSPAN15, LEPR, RXYLT1, PDLIM5, SHROOM4, IGF2

Column: cd-21-0291_supplementary_table_1_suppst1.xlsx-GBM052-1-SYMBOL; cd-21-0291_supplementary_table_1_suppst1.xlsx-GBM052-1-HGNC_ID
Caption: Click here for additional data file
Genes (62): AKAP12, CHST13, CAPN9, PCIF1, SESTD1, ANO1, ST6GAL2, HS3ST1, CSNK2A2IP, NOP53, PTPN14, ADAM28, PSENEN, ARL4A, CPXM1, CENPE, DUSP10, MYH2, FYB1, KLK10, AFP, AOX1, CUX1, NELFA, NTN4, SCUBE1, TARM1, VN1R5, TCHH, NLRP9, MDN1, SYT14, RIOK2, TEP1, COL6A5, SH2B1, PARP2, MYBBP1A, C20orf141, LRRC8C, SFMBT2, ANKRD36B, KIAA1549, DDX46, KMT2B, USP36, CLEC17A, MKLN1, GPR85, PAEP, ALDH1A2, DPH6, SEMA4F, REG3A, MAPK15, HECTD1, REXO5, ADGRE1, PCDHA8, NF1, ABCF3, DDX19B

Column: cd-21-0291_supplementary_table_1_suppst1.xlsx-GBM052-3-SYMBOL; cd-21-0291_supplementary_table_1_suppst1.xlsx-GBM052-3-HGNC_ID
Caption: Click here for additional data file
Genes (44): CSNK2A2IP, MAPK15, AFP, DUSP10, ABCF3, OTOF, ST6GAL2, AOX1, SYT14, CAPN9, DPH6, PCIF1, TARM1, REG3A, MDN1, SEMA4F, NF1, TCHH, PCDHA8, ARL4A, VN1R5, PTPN14, AKAP12, CLEC17A, SESTD1, REXO5, CHST13, FYB1, MYBBP1A, KIAA1549, USP36, ADGRE1, C20orf141, HS3ST1, PSENEN, GPR85, DDX19B, CPXM1, PARP2, SCUBE1, ADAM28, DDX46, NELFA, CUX1

Column: cd-21-0291_supplementary_table_1_suppst1.xlsx-GBM055-1-SYMBOL; cd-21-0291_supplementary_table_1_suppst1.xlsx-GBM055-1-HGNC_ID
Caption: Click here for additional data file
Genes (6): BAIAP2, TET2, PIAS2, TM7SF3, RUFY2, CASKIN1

Column: cd-21-0291_supplementary_table_1_suppst1.xlsx-GBM055-2-SYMBOL
Caption: Click here for additional data file
Genes (138): CXXC5, NLGN1, PGAP4, ARL13B, RBMXL2, MROH2A, GBP2, SH2D3A, PCSK6, BNC2, BAIAP2, CLEC3A, GABRA3, GRIN2A, CACNA2D4, PHKA2, TFAP4, EYS, DNAJC5B, HSPA12B, LOXHD1, GJA10, HYAL2, MAGEA10, MYOM3, SSTR2, CLNK, CHRDL1, LGALS14, GRIN2B, MMRN2, KMT2B, BFSP1, OR6T1, LIMS1, MUC17, OR2A14, TECR, PCDHA1, POU2F1, TMEM52B, ITIH1, SLC52A3, PKP1, RPS6KA1, KRT24, NSD2, PIK3CG, CCDC180, SEMA3C, DOCK11, HRH2, LHX6, PASK, FSTL4, XRCC2, PMFBP1, FGD5, ERICH6B, GPR12, ARSH, TET2, MYO1F, RNF213, RNF149, IL18RAP, SIGLEC6, OR8K1, PIAS2, TRAF3IP2, ITGB2, KCNU1, ADAM28, BICRA, TKTL1, ADAM30, LPAR5, DNAH12, STAT5B, PZP, PARVB, ZNF135, LMTK3, HCN1, ATP6AP2, MGAT5B, ALPP, VSIG10, PAX4, ABCG5, ACE2, LILRB4, WSCD2, PRSS3, HAO2, PTPRN2, HYDIN, MYL7, NRBP2, ADAM18, RFX3, PSG6, ZCCHC13, ARL14EPL, CARD11, PIK3R6, RUFY2, ARMC7, ANO1, ENTPD4, VAV1, CR2, CACNA1I, PKHD1L1, KSR2, FXYD1, CLIC6, CAMKK2, CELA2A, ANXA6, CFAP70, HUNK, PSMB4, ATRX, LHFPL3, ALKAL1, OR2A5, SSX3, ADAMTS12, P4HA3, TP53, CFAP43, ZNF560, SECISBP2L, FAM168B, PKD1, TBX15, IFNLR1

Column: cd-21-0291_supplementary_table_1_suppst1.xlsx-GBM055-2-HGNC_ID
Caption: Click here for additional data file
Genes (139): HYAL2, MMRN2, MYL7, ENTPD4, MAGEA10, PAX4, ADAM30, HSPA12B, HCN1, WSCD2, LPAR5, ALPP, SLC52A3, CLIC6, CELA2A, TBX15, TET2, PCSK6, HYDIN, DNAJC5B, RBMXL2, SH2D3A, FXYD1, P4HA3, FSTL4, SIGLEC6, PIK3CG, MYO1F, DOCK11, ATP6AP2, ALKAL1, ARL14EPL, GPR12, PMFBP1, GJA10, CACNA2D4, BAIAP2, OR2A5, HAO2, CFAP70, ZNF560, VSIG10, CCDC180, NRBP2, FGD5, ARSH, PZP, LOXHD1, ZNF135, PSMB4, CACNA1I, CLNK, HRH2, PTPRN2, KCNU1, LMTK3, ITGB2, PARVB, TRAF3IP2, PKHD1L1, LILRB4, GRIN2A, LHX6, LGALS14, PSG6, KMT2B, ERICH6B, VAV1, GBP2, LHFPL3, SECISBP2L, MUC17, CARD11, SSTR2, PGAP4, RPS6KA1, GRIN2B, PASK, ADAMTS12, BICRA, ANO1, CFAP43, RNF149, IL18RAP, RFX3, HUNK, H2BC8, CR2, PCDHA1, PIAS2, NSD2, SSX3, ZCCHC13, ANXA6, POU2F1, BFSP1, STAT5B, ADAM18, GABRA3, RUFY2, MYOM3, PIK3R6, CAMKK2, TP53, ITIH1, CHRDL1, ACE2, KRT24, PHKA2, TMEM52B, OR8K1, BNC2, OR2A14, ATRX, IFNLR1, PKP1, FAM168B, PKD1, ABCG5, TKTL1, LIMS1, ARMC7, KSR2, CXXC5, MGAT5B, CLEC3A, NLGN1, XRCC2, DNAH12, MROH2A, ADAM28, ARL13B, EYS, OR6T1, RNF213, TECR, SEMA3C, PRSS3, TFAP4

Column: cd-21-0291_supplementary_table_1_suppst1.xlsx-GBM055-3-SYMBOL; cd-21-0291_supplementary_table_1_suppst1.xlsx-GBM055-3-HGNC_ID
Caption: Click here for additional data file
Genes (7): CASKIN1, BAIAP2, RFX3, RIOK2, RUFY2, TET2, PIAS2

Column: cd-21-0291_supplementary_table_1_suppst1.xlsx-GBM056-1-SYMBOL
Caption: Click here for additional data file
Genes (94): ABHD16B, COL11A1, PRR19, ARHGAP33, SAMD9, CYYR1, PRODH2, SUCLG2, GGTLC1, THSD7B, LETM1, SPTY2D1, EPHA6, ROM1, TTBK1, ZXDC, OR5D13, PCDHA9, COMMD8, ABCC9, KIR2DL3, LAMA1, DNAH2, ZNF479, MPO, CFTR, LGI4, MUC16, CCDC13, OR8J1, MBTPS1, DCST2, CDK13, KDM2B, DTNBP1, LCORL, SPACDR, LARGE2, DRC11, PCM1, CRIM1, CAVIN3, ZNF737, GOLGA8N, KIR3DL2, KCNH7, CDH9, SERPINB11, RHOXF2, BAIAP2, CNTNAP5, LRP2, SCML2, AGAP2, UBE2N, SNX4, GUCA2B, FUBP1, PIK3R6, GSTA2, DSC1, PCDHB5, TAS1R3, DUOXA2, MXRA5, SKIC2, TMPRSS13, OR8U1, SPG7, HPDL, NLRP5, PCDHGA2, CYP2S1, LILRA4, GNAS, PCDHB7, MUC5B, HECTD4, SCTR, AVPR1A, SMPD3, PLPPR5, ATP10B, AGAP6, MYOCD, ZFP2, C3, MALRD1, KCNH1, PXMP2, DDA1, WASHC5, PIK3R1, PHYH

Column: cd-21-0291_supplementary_table_1_suppst1.xlsx-GBM056-1-HGNC_ID
Caption: Click here for additional data file
Genes (95): COMMD8, CDH9, PLPPR5, SMPD3, NLRP5, AGAP2, MPO, AVPR1A, ATP10B, ZFP2, LARGE2, OR5D13, MBTPS1, PCDHB5, FUBP1, LILRA4, SPACDR, DTNBP1, WASHC5, ABHD16B, KIR3DL2, CRIM1, CYP2S1, CAVIN3, ZNF737, LCORL, SPG7, LETM1, SERPINB11, DNAH2, SCTR, DUOXA2, PCM1, PIK3R6, RHOXF2, MYOCD, OR8J1, TMPRSS13, HECTD4, DSC1, LAMA1, TTBK1, SCML2, CFTR, ZNF479, PCDHB7, MUC5B, PHYH, OR8U1, GGTLC1, AGAP6, SKIC2, BAIAP2, SUCLG2, CYYR1, SPTY2D1, GUCA2B, SAMD9, MXRA5, HPDL, C3, ROM1, KCNH7, SNX4, MALRD1, CNTNAP5, KIR2DL3, ZXDC, CDK13, DDA1, PXMP2, UBE2N, EPHA6, CCN3, THSD7B, PRODH2, PCDHGA2, GOLGA8N, PIK3R1, PRR19, ABCC9, CCDC13, COL11A1, MUC16, GNAS, KDM2B, DRC11, KCNH1, LGI4, GSTA2, LRP2, TAS1R3, ARHGAP33, DCST2, PCDHA9

Column: cd-21-0291_supplementary_table_1_suppst1.xlsx-GBM056-2-SYMBOL
Caption: Click here for additional data file
Genes (99): BAIAP2, CYYR1, FUBP1, SCTR, DCST2, MUC5B, GOLGA8N, SAMD9, PCDHB7, ABHD16B, ARHGAP33, GSTA2, AVPR1A, SERPINB11, THSD7B, PCDHGA2, CCDC13, KIR2DL3, KCNH7, PHYH, SCML2, LETM1, AGAP2, OR8U1, TTBK1, DNAH2, OR5D13, SKIC2, OR2H1, NOS1, SPG7, NLRP5, MXRA5, C3, LCORL, SPACDR, COL11A1, CAVIN3, RHOXF2, LGI4, RNF145, PCM1, ZNF479, PXMP2, CYP2S1, PIK3R1, DSC1, GUCA2B, KIR3DL2, PRR19, LILRA4, KDM2B, PLPPR5, NECTIN3, PCDHB5, SMPD3, TMPRSS13, LAMA1, EPHA6, ABCC9, MPO, OR8J1, DDA1, LRP2, CNTNAP5, UBE2N, ATP10B, HECTD4, DNHD1, DRC11, WASHC5, DUOXA2, MBTPS1, FCGBP, ROM1, RUNX2, CRIM1, COMMD8, TAS1R3, IGSF22, ZNF737, SPATA22, SNX4, SH3TC2, CDK13, CBLB, MYOCD, MALRD1, LARGE2, KCNH1, GNAS, DTNBP1, GGTLC1, PRODH2, PIK3R6, MCM5, CDH9, MUC16, CFTR
